Paper: PMC4823931 (part 6 of 6)
Gene lists read by software from the paper's tables and supplementary files (Rummagene). Names were converted to human gene symbols, whatever the organism studied; row order is not kept.

Column: cddis20161x3.xls-c-Ensembl
Caption: Click here for additional data file
Genes (1079): AAMDC, ABCA8, ABLIM1, ABRAXAS1, ACAT2, ACCS, ACOT7, ACSL5, ACTA2, ACTB, ACTG1, ACTG2, ACTN1, ACTN4, ACTR10, ACTR2, ACTR3, ACTRT3, ADAM19, ADAM33, ADAMTS12, ADCY7, ADD1, ADD3, ADGRE5, ADSL, AFAP1L1, AFF3, AGA, AGL, AGO1, AGPS, AHNAK, AHNAK2, AJUBA, AK2, AKT2, ALDH1B1, ALG13, ALG14, ALPK2, AMOT, ANAPC7, ANKMY2, ANKRD13A, ANKRD35, ANP32A, ANPEP, ANXA1, ANXA11, ANXA2, ANXA3, ANXA6, AP1S1, AP2B1, AP2S1, APC, APH1A, APLF, APOBEC3F, APOBEC3G, APOL2, APPL2, ARF3, ARHGAP18, ARHGAP22, ARHGDIB, ARHGEF2, ARHGEF28, ARID5B, ARNT2, ARPC1B, ARPC2, ARPC4, ARPC5, ARRB1, ARSJ, ASAP2, ASB1, ASL, ATF5, ATF7IP, ATG10, ATG7, ATL3, ATP2C1, ATP8B1, ATP9A, ATPSCKMT, B3GALNT1, B3GALT2, B3GLCT, B3GNT5, B9D1, BABAM2, BAIAP2L1, BCAP29, BCAT1, BCKDHB, BCKDK, BCL7C, BCLAF3, BDKRB1, BEND6, BID, BLOC1S1, BLVRA, BNC1, BNC2, BOK, BORCS7, BORCS8, BPHL, BRCC3, BST1, BTBD10, BTN2A2, BTN3A3, C12orf75, C1orf54, C3orf38, C4orf33, C5orf24, C8orf58, CA13, CABLES2, CACNA1A, CACYBP, CALD1, CALHM2, CALM3, CAND2, CAP1, CAP2, CAPG, CAPN1, CAPN2, CAPNS1, CARD6, CARD9, CARHSP1, CASD1, CASP8, CAV1, CAV2, CAVIN1, CAVIN3, CBR3, CCDC102A, CCDC167, CCDC50, CCDC71, CCDC8, CCDC80, CCDC81, CCDC88A, CCDC90B, CCDC92, CCL2, CCL7, CCNYL1, CD109, CD200, CD9, CDC42, CDC42BPA, CDC42EP3, CDC42EP4, CDCA7, CDCA7L, CDK6, CDKN2A, CDKN2B, CDS2, CEP112, CEP15, CEP41, CEP78, CEP89, CERKL, CES2, CFAP300, CFI, CFL2, CHEK1, CHML, CHMP1A, CHMP3, CHMP6, CHN1, CKB, CLDN1, CLDN11, CLHC1, CLIC3, CLIC4, CLTC, CMTM3, CNN2, CNN3, CNPY4, CNTN3, COA6, COL11A1, COL1A1, COL3A1, COL5A2, COMMD1, COMMD4, COMMD7, COMMD8, COPG2, COPS6, COPZ2, COQ3, CORIN, CORO1C, CORO2B, COTL1, COX20, CPA4, CPPED1, CREB3L1, CRLF3, CRYBG1, CRYZ, CRYZL1, CSTPP1, CTDSPL, CTHRC1, CTNNBIP1, CTNND1, CTSZ, CTTN, CTTNBP2NL, CUEDC1, CXCL12, CYB5R2, CYRIB, DAPK3, DARS2, DBI, DBN1, DBNL, DCAF6, DCTPP1, DDAH1, DDHD2, DDX60, DDX60L, DENND1B, DENND2B, DENR, DERA, DESI1, DFFA, DGKZ, DHCR24, DHCR7, DHRS1, DHRS12, DHX9, DIAPH1, DIAPH3, DIO2, DLC1, DLD, DLG1, DLG3, DMAP1, DNAJB1, DNAJC15, DNAJC17, DNAJC18, DNALI1, DOCK10, DOCK7, DOP1B, DPYSL2, DPYSL3, DRAM1, DRAP1, DROSHA, DST, DTD1, DTD2, DTNBP1, DTX3L, DYNC2I2, DYNLL1, DYNLT2B, DYRK2, DZIP3, ECD, ECHDC2, ECHS1, EDA2R, EEF1AKMT2, EEIG2, EFCAB11, EFHD2, EFNB2, EGF, EGR1, EHBP1L1, EHD1, EHD2, EHD3, EHD4, EIF5, EIF6, EIPR1, ELOVL1, ELOVL6, ELP5, EMC8, EML1, EML4, EMP3, ENAH, ENC1, EPG5, EPHA4, EPS8L2, ERAP1, ERCC1, ERCC2, ERCC8, ERF, ESYT1, EVA1A, EWSR1, EXO5, EXOC6, EXOC7, EXT1, EXTL1, EXTL2, EZR, FAIM, FAM13A, FAM13B, FAM171A1, FAM241A, FAP, FAR2, FBLIM1, FBXL2, FBXO28, FBXO9, FCHSD1, FECH, FER, FERMT2, FERRY3, FGF1, FGFR1, FGFR1OP2, FHOD1, FIBIN, FIGNL1, FILIP1L, FJX1, FKBP1A, FKBP3, FLNB, FLNC, FLOT2, FMN1, FN1, FOXL1, FOXP1, FOXRED2, FRMD4A, FRMD6, FSCN1, FUBP1, FUOM, FUS, FZD7, GADD45GIP1, GAL3ST4, GALE, GALM, GALNT10, GALNT6, GAR1, GAS6, GAS7, GATB, GATD1, GBP1, GBP2, GBP3, GBP4, GCNT1, GDAP1, GFUS, GGACT, GINS4, GIPC1, GJC1, GLIPR1, GLO1, GLS, GMNC, GNG12, GNG2, GNG4, GPR153, GPR183, GRSF1, GSN, GSS, GSTA1, GTF3C6, GTPBP8, HACD4, HAS2, HBEGF, HDAC1, HEATR3, HEBP2, HEG1, HENMT1, HFE, HIF1AN, HMGA1, HNMT, HNRNPA3, HNRNPK, HNRNPM, HNRNPU, HOMER3, HOXC8, HPRT1, HRAS, HRH1, HSD17B1, HSD17B10, HSPA8, HSPB1, HYI, IARS1, IFI16, IFI27, IFI27L2, IFI35, IFIT1, IFIT2, IFIT3, IFT22, IFT25, IFT80, IGDCC4, IGFBP3, IKBIP, IL17RC, IL33, IL6ST, ILF3, ILK, ING3, INMT, INPP1, INTS4, INTS9, IPO5, IQCK, IQGAP1, IRAG1, IRF1, ISG15, ITGA5, ITGB1BP1, ITGBL1, ITPA, ITPR3, IVD, JCAD, JDP2, JHY, JMJD4, JPT1, JPT2, JUN, KCNMA1, KCTD10, KCTD9, KHDRBS1, KHDRBS3, KIF26B, KIF3C, KLF12, KLF2, KLF5, KLHL5, KPNA6, KRAS, KRT18, KRT19, L1CAM, LASP1, LCLAT1, LGALS3, LIF, LIMA1, LIMD1, LIMS2, LLGL1, LMCD1, LMNA, LMNB2, LMO7, LOXL1, LOXL4, LRRC17, LRRC49, LRRN4CL, LSM5, LSR, LSS, LXN, LY96, LYRM2, LYSMD2, LZIC, MAD1L1, MAGED2, MAGOHB, MANSC1, MAP1A, MAP1B, MAP2, MAP3K14, MAP3K20, MAP3K7CL, MAP4, MAP4K5, MAPK12, MAPK13, MAPK3, MAVS, MB21D2, MBOAT2, MCUB, ME1, ME3, MEAK7, MECR, MED7, MEST, MET, METTL2B, METTL6, MFSD1, MGLL, MGMT, MICAL1, MICAL2, MICU2, MLH1, MLLT11, MOB3A, MOV10, MPDU1, MPRIP, MPZL3, MR1, MRGPRF, MRPL1, MRPL11, MRPL15, MRPL23, MRPL28, MRPL43, MRPS16, MRPS18C, MSMO1, MSN, MSRA, MSRB3, MTA3, MTMR1, MTMR11, MTRF1L, MTUS1, MXRA5, MYADM, MYL12A, MYL6, MYL6B, MYLK, MYO1B, MYO1C, NAALADL1, NACAD, NAV1, NAV3, NCALD, NCBP1, NCBP3, NDRG3, NDST1, NDUFB7, NECAP2, NEDD4L, NEFM, NELFCD, NES, NET1, NEXN, NF1, NF2, NFE2L3, NFIX, NFKB1, NFKBIE, NHLRC1, NIBAN1, NIBAN2, NICN1, NIN, NIPSNAP1, NIPSNAP3A, NLRC5, NLRP1, NME4, NMI, NOL9, NOTCH1, NQO1, NREP, NRXN3, NSUN2, NT5C2, NTAN1, NUBPL, NUTF2, NXPE3, OAS3, OAZ2, OBSL1, OGG1, OLFML3, OLR1, OPTN, ORAI2, OSBPL3, OXTR, P2RX4, PAIP1, PAK1, PALLD, PANX1, PAOX, PAPSS1, PARP1, PARP14, PARP3, PARP9, PARVA, PBDC1, PCBP4, PCNX2, PCYT1A, PDCD1LG2, PDCL3, PDE4DIP, PDE5A, PDE9A, PDGFA, PDGFC, PDGFRL, PDHB, PDLIM2, PDLIM4, PDLIM5, PDLIM7, PDP1, PDSS1, PDZD11, PEAK1, PEAR1, PEX10, PFDN1, PFKFB4, PFN1, PGK1, PGPEP1, PHB1, PHKB, PHLDA2, PHLDB1, PHLPP2, PHTF1, PHTF2, PIEZO1, PIF1, PIGB, PIGF, PIGM, PIP4K2A, PKD2, PKM, PLA2G4C, PLAAT4, PLCB1, PLEKHA4, PLEKHG4, PLIN3, PLPP1, PLPP2, PLS3, PLXNA1, PMF1, PNPLA4, PODXL, POLR3B, POLR3H, POP1, POSTN, PPHLN1, PPIA, PPIL1, PPME1, PPP1CA, PPP1R14B, PPP2R3A, PPP3CB, PPP4C, PPP4R1, PRDM8, PRDX6, PREPL, PRICKLE1, PRKAG2, PRMT1, PRMT2, PRMT6, PRMT7, PRSS12, PRSS23, PRSS3, PRSS35, PRTFDC1, PSAT1, PSMA1, PSMB7, PSMD2, PSME3, PSME4, PSPC1, PSPH, PSTPIP2, PTGFRN, PTMS, PTPRD, PTPRF, PUS7L, PWP1, PWWP3A, PXN, PYCARD, QPRT, QTMAN, RAB15, RAB3B, RABEP1, RABGAP1L, RAC1, RAD23B, RALB, RALGPS2, RANBP3, RAP1GDS1, RAPH1, RASAL2, RASGRP1, RBBP9, RBCK1, RBM3, RBMS3, RBMX, RCAN1, RCAN2, RCAN3, RFX5, RGS4, RHBDF1, RHBDL2, RHNO1, RHOBTB3, RHOC, RIGI, RITA1, RNFT1, ROGDI, RPL35A, RPL39L, RPS14, RRP7A, RSU1, RTN4, RUFY3, RUNX1T1, RWDD3, S100A10, S100A11, S100A13, S100A16, S100A3, S100A4, S1PR1, SAMD9, SAMD9L, SAMHD1, SCD, SCFD1, SCN9A, SDC1, SDC3, SDC4, SEC14L1, SEL1L3, SELENBP1, SELENOW, SEMA3C, SEMA7A, SEPTIN11, SEPTIN2, SEPTIN6, SEPTIN8, SERAC1, SERP2, SERPINB6, SERPINB8, SERPINB9, SERPINE1, SERPINH1, SERTAD3, SFPQ, SFT2D2, SGCE, SGMS2, SH2B3, SH2D4A, SH3BGRL, SH3BGRL3, SH3BP1, SH3BP2, SH3D19, SHB, SHC1, SHFL, SHKBP1, SHMT2, SHROOM3, SKA2, SLC14A1, SLC16A3, SLC16A4, SLC18B1, SLC25A43, SLC35A3, SLC35B4, SLC35D2, SLC36A1, SLC38A5, SLC38A6, SLC5A3, SLC66A3, SLC7A6, SLC9A7, SLFN11, SLIT2, SMAGP, SMARCA1, SMC6, SMTN, SNF8, SNRNP25, SNRNP35, SNRPD1, SNX6, SNX7, SNX8, SOCS1, SOCS5, SP100, SP110, SPATS2L, SPEG, SPMIP4, SPOCD1, SPRYD4, SPTAN1, SPTBN1, SREBF2, SRI, SRR, SRSF1, SRSF2, SRSF6, ST3GAL2, ST6GALNAC5, ST6GALNAC6, ST7L, STARD4, STAT6, STEAP3, STK10, STK17A, STMN1, SUB1, SULF1, SUPT7L, SUSD1, SYNC, SYNCRIP, SYNE1, SYNPO2, SYPL2, SYTL5, TADA3, TAGLN2, TANC1, TBCB, TBL1XR1, TBXA2R, TCEA3, TCEAL7, TCF3, TCF7L1, TCF7L2, TCP1, TDRD7, TEAD2, TEFM, TEK, TENT5B, TENT5C, TES, TEX261, TFDP1, TGFB1I1, TGFBR2, TGIF2, THBS1, THBS3, THEM4, TINAGL1, TK1, TLE4, TLN1, TMEM106C, TMEM126A, TMEM154, TMEM17, TMEM171, TMEM177, TMEM200A, TMEM220, TMEM234, TMEM237, TMEM44, TMEM52B, TMEM54, TNFRSF19, TNFSF4, TNS1, TNS3, TP53I3, TPD52L1, TPGS2, TPM1, TPM2, TPM4, TPMT, TRA2B, TRAF5, TRAK2, TRAM2, TRAPPC5, TRDMT1, TRERF1, TRHDE, TRIB2, TRIM14, TRIM32, TRIM59, TRIM6, TRIM8, TRIO, TRIOBP, TRIP6, TRNAU1AP, TRNP1, TRNT1, TRO, TRPV2, TSEN15, TSHZ3, TSLIG1, TSPAN17, TSPO, TTC27, TTC28, TTC7B, TTPAL, TUBA1A, TUBA1B, TUBA1C, TUBB2A, TUBB4B, TUBB6, TUFT1, TWF2, TXNDC17, TXNRD2, UACA, UBA6, UBE2Q1, UCHL1, UCHL3, UFD1, UGCG, UGP2, UROS, USP13, USP15, USP44, USP54, VAMP5, VANGL1, VASP, VCL, VEGFC, VPS29, VPS35L, VSIR, WARS1, WDR1, WDR4, WDR41, WDR77, WNK4, WSB1, WTAP, XAF1, YWHAB, YWHAH, ZBTB46, ZC3H14, ZC3H7B, ZC3HC1, ZDHHC2, ZFHX4, ZHX1, ZMYM4, ZNF112, ZNF135, ZNF280D, ZNF33B, ZNF365, ZNF37A, ZNF436, ZNF439, ZNF469, ZNF512, ZNF562, ZNF594, ZNF605, ZNF655, ZNF69, ZNF780A, ZNF789, ZNRF1, ZSCAN26

Column: cddis20161x5.xls-Sheet1-Ensembl
Caption: Click here for additional data file
Genes (8): FGF7, FOXO1, MAF, MMP10, PCDHB2, SULF2, WFDC1, ZNF711
